Paper: PMC12587502
Source: Rummagene, which extracts columns of genes from supplementary tables. Genes are given as human symbols even where the study used another organism, and not in the table's order.

Column: 12885_2025_15164_MOESM1_ESM.xlsx-Table_S3-id
Genes (168): SPRR3 ASPRV1 MB CYP27B1 SCEL S100A9 RHCG CRYAB DEFB1 CRNN ZFP36L2 TNC PTHLH DEFB4A SPRR2E SCNN1B MYL11 CCNA2 SDCBP2 ANKRD35 KRT78 KRT1 KLK13 HOPX IGFBP2 ACTA1 CA9 DES EPHX3 NCCRP1 GNPNAT1 FN1 KLK12 KRTDAP SPRR2G DUSP6 ACTN1 LCN2 TGFBI CXCL8 PDZK1IP1 LAMC2 TMEM45B MYH1 TPX2 KRT10 ALDH3A1 DLGAP5 GADD45G PLEK2 SPRR2B LCE3A SACK1D SLURP1 THBS1 IL36A TCAP KLK7 POF1B SLC16A1 ANLN DAPL1 SLPI PRSS27 SBSN ITGB1 FAM111B KIF20A HAS2 RNF208 LY6G6C IVL LAMA3 HSPB3 IL1A SPRR1B TOP2A BNC1 CNFN S100A7 INHBA CEACAM5 KRT4 TNNC2 MYBPH CXCL14 SPRR1A ACTN2 RPTN FOXM1 DDX21 S100P ATAD2 KPRP LYPD2 SLN IGFL1 AREG MUC21 MCM4 CLDN4 EPHB3 CRCT1 TM7SF2 LCE3D CYSRT1 DSG2 CLIC3 KRT13 CAPNS2 MAL TNNT3 LCE3E CDCA7 WDHD1 LY6D NT5E MYL2 PI3 KRT24 S100A12 PSCA EREG ADH7 MYH14 THBS2 DMKN CSRP3 MELK TNNC1 WFDC12 HMMR KLK11 SPINK7 BICDL2 GPR15LG S100A8 MYH2 CDH3 SPRR2D MYL1 KRT23 S100A7A EEF1A2 NETO2 ALOX12B SMC4 SPRR2F HMGA2 HAS3 COL4A6 RHOV CSTA ELF3 CSTB KRT16 RAD51AP1 HSPB8 FABP4 TNNI2 VEGFC MAB21L4 SERPINE1 CEACAM6 SPINK5 COXFA4L2 CKM SPRR2A
